Paper: PMC8105379 (part 1 of 4)
Source: Rummagene, which extracts columns of genes from supplementary tables. Genes are given as human symbols even where the study used another organism, and not in the table's order.

Column: 41467_2021_22627_MOESM6_ESM.xlsx-Fig_6a-external_gene_name; 41467_2021_22627_MOESM6_ESM.xlsx-Supplementary_Fig_10b-external_gene_name
Genes (1550): A1CF A2M AADAC AAMDC ABCA8 ABCC3 ABHD15 ABHD4 ABO ACAA2 ACAN ACKR2 ACKR3 ACOT4 ACOX2 ACP5 ACSF2 ACSM1 ACSM3 ACTA2 ACTG2 ACTN1 ADAM12 ADAM28 ADAM9 ADAMTS1 ADAMTS12 ADAMTS15 ADAMTS16 ADAMTS6 ADAMTS9 ADAMTSL3 ADAMTSL4 ADARB2 ADGRA2 ADGRF5 ADGRG6 ADH1B ADH6 ADM AFAP1L1 AFF1 AGPAT2 AGT AGTRAP AHI1 AHNAK AIF1L AIRE AJAP1 AJUBA AKR1B10 ALDH1A1 ALDH3B1 ALDOC ALG10B ALKAL1 ALOX15 ALOX5AP ALPK1 ALPK2 AMHR2 AMMECR1 AMOT AMTN ANG ANGPTL2 ANGPTL4 ANK1 ANKRD1 ANKRD22 ANKRD30B ANKRD33B ANO1 ANO6 ANTXR1 ANTXR2 ANXA1 ANXA11 ANXA13 ANXA3 ANXA4 ANXA5 ANXA8 AOAH AP1S3 AP3B1 APELA APOBEC2 APOBEC3B APOBEC3C APOC1 APOL1 APOL4 AQP10 ARAP2 ARAP3 ARHGAP28 ARHGAP31 ARHGAP42 ARHGAP8 ARHGDIB ARHGEF26 ARID5B ARSJ ARSL ART3 ARX ASB12 ASIC4 ASPG ATG9B ATP10A ATP10D ATP6V0D2 ATP8B1 AVPR1A AXL B3GALNT1 B3GALT5 B3GNT8 B4GALT1 BAALC BAAT BACE2 BAG3 BAIAP2L1 BAMBI BANK1 BARD1 BATF3 BBC3 BBX BCL11A BCL2A1 BCL2L12 BCL2L15 BDH2 BDKRB2 BEST3 BFSP1 BGN BHLHE22 BICC1 BMF BMP1 BMP2 BMP4 BNC1 BNC2 BOC BRINP3 BST2 BTBD19 BTG2 BTN2A2 BTNL9 BUB1 C16orf89 C19orf18 C1QTNF3 C1QTNF4 C1S C1orf198 C1orf232 C1orf54 C22orf42 C2orf66 C3 C3AR1 C3orf52 C3orf70 C5orf46 C6orf132 C7 C8B CA10 CABP1 CACHD1 CACNA1S CACNG3 CADPS2 CALB1 CALD1 CALHM5 CALR CALU CAPN6 CARD11 CARTPT CASP10 CASP6 CASP7 CASP8 CAVIN1 CBLN2 CCBE1 CCDC102A CCDC121 CCDC141 CCDC73 CCDC8 CCDC80 CCDC88B CCDC9B CCIN CCL2 CCN1 CCN2 CCN3 CCN4 CCND1 CCND2 CCNJL CCR1 CD164 CD226 CD248 CD37 CD82 CD8A CD8B CD9 CDC14A CDC42EP1 CDH1 CDH11 CDH17 CDH18 CDH8 CDH9 CDHR1 CDK14 CDK2 CDK6 CDKN1A CDKN2A CDKN2B CEBPB CEBPD CELF2 CELSR1 CEMIP CEMIP2 CFAP251 CFAP300 CFAP44 CFH CFI CFTR CGNL1 CH25H CHCHD2 CHEK2 CHMP4C CHRD CHRNA1 CHST14 CHST3 CHST9 CILP CITED1 CLCNKA CLEC2L CLMP CMKLR2 CMTM7 CNGA1 CNKSR3 CNN1 CNN3 CNTN4 CNTN5 CNTNAP4 COL11A1 COL12A1 COL14A1 COL15A1 COL16A1 COL17A1 COL18A1 COL1A2 COL21A1 COL27A1 COL3A1 COL4A1 COL4A2 COL4A3 COL4A4 COL4A5 COL4A6 COL5A1 COL5A2 COL5A3 COL6A2 COL6A3 COL6A5 COL6A6 COL8A2 COL9A3 COLEC12 COLGALT2 COMT COPZ2 CPA4 CPB1 CPM CPNE6 CPNE8 CPS1 CRABP1 CRB3 CRIM1 CRISPLD1 CRISPLD2 CRLF1 CROT CRYAB CRYBG3 CRYZ CSF1 CSGALNACT1 CSMD3 CSPG4 CSRP1 CTDSP1 CTDSP2 CTF1 CTNNAL1 CTSC CTSF CTSH CTSS CTSV CUBN CX3CL1 CXCL12 CYBRD1 CYP1B1 CYP26B1 CYP2B6 CYP2J2 CYP39A1 CYP4A11 CYYR1 DAAM2 DAB2 DAP DAPP1 DBH DCBLD1 DDIT4 DDR2 DDX60 DENND2B DES DGKB DHRS3 DIAPH3 DIO3 DIPK2A DKK2 DLL1 DLX5 DMD DMKN DMRT3 DMRTA1 DNAJA4 DNASE2 DOCK1 DOCK5 DOCK8 DPP10 DPP4 DRAM1 DSC2 DSC3 DSE DSG2 DSP DUSP4 DYDC2 DYNLT5 E2F7 ECE1 EDAR EDN1 EDN2 EDNRA EEF1AKMT3 EFEMP1 EFEMP2 EFHB EFNA4 EFNB1 EGF EGFL6 EHD2 EIF4E1B ELF1 ELF3 ELF4 ELK3 ELOVL1 EMP3 EN1 ENAM ENC1 ENPP1 EPAS1 EPB41L2 EPHA2 EPHA5 EPHB4 EPHX1 EPS8 EPSTI1 ERBB2 ERG ERICH5 ERLN ERMP1 ERP27 ESRRB ETS1 EVA1B EVX1 EVX2 EXPH5 EXT1 EYA4 F2RL2 F3 FABP6 FAM110C FAM110D FAM111A FAM114A1 FAM133A FAM181B FAM81A FAM9A FAS FAT1 FAXDC2 FBLN2 FBN1 FBN2 FBXL7 FBXL8 FBXO32 FBXO4 FCGRT FCRL4 FEV FFAR4 FGA FGB FGF17 FGF5 FGFR2 FGFR4 FGFRL1 FGG FGL1 FGL2 FHIP1A FHL2 FHOD1 FILIP1L FKBP10 FKBP14 FLI1 FLNA FLNB FLNC FLT1 FLVCR2 FMNL3 FMO4 FMOD FN1 FNDC1 FNDC3B FNDC7 FOLR1 FOSB FOXA1 FOXA2 FOXA3 FOXC1 FOXC2 FOXF1 FOXF2 FOXG1 FOXI3 FOXO1 FOXP2 FOXP4 FOXQ1 FOXS1 FRAS1 FREM2 FREM3 FRK FRMD6 FRMPD3 FRRS1 FRZB FSIP1 FST FSTL1 FSTL3 FSTL5 FTL FURIN FUT9 FYCO1 FZD1 FZD2 FZD6 FZD7 FZD8 GABRA2 GABRA4 GABRR1 GADD45B GALM GALNT10 GALNT12 GALNT18 GALNT2 GALNT5 GALNT6 GASK1B GATA2 GATA6 GBP1 GBP2 GBP3 GBX2 GC GCG GCNT1 GCSAM GDF10 GDF15 GDF3 GDF5 GDF6 GDF7 GFRA3 GGT1 GGT5 GGTLC1 GGTLC2 GHR GHRL GJA1 GJA3 GJA4 GJA5 GJB2 GJB3 GLB1L3 GLDN GLI1 GLI2 GLI3 GLIPR1 GLIPR2 GLIS3 GLP2R GLRA2 GMNC GNG13 GOLIM4 GPC4 GPM6A GPNMB GPR139 GPR151 GPR37 GPRC5A GPRC5C GPSM3 GPX8 GRAMD1C GRAMD2B GRB7 GREM1 GRIA2 GRIA4 GRIK1 GRIN2A GRIN2B GRIP2 GRM3 GRN GULP1 GXYLT1 GXYLT2 H6PD HAPLN1 HAPLN2 HAPLN3 HAS1 HAVCR1 HAVCR2 HBD HCRTR2 HEG1 HEPACAM2 HEPH HES1 HEXB HEXIM1 HEYL HFM1 HK2 HKDC1 HLA-DRA HLA-E HMGA2 HNF1B HNF4A HOXB1 HOXB5 HOXB6 HOXB8 HOXC5 HOXC6 HOXC8 HOXD1 HOXD3 HOXD4 HP HRCT1 HS3ST3A1 HS3ST4 HSD17B2 HSPA2 HSPB1 HSPB7 HSPB8 HSPG2 HTRA1 HYKK IER5 IFI35 IFITM1 IFITM2 IFITM3 IGF2 IGF2BP3 IGF2R IGFBP2 IGFBP3 IGFBP4 IGFBP7 IGFL2 IKBIP IKZF1 IL17RA IL18 IL18R1 IL1R1 IL20RA IL2RB IL31RA IL33 IL4R IL7R IMPA2 INHBA INKA2 INPP5D INS IQGAP1 IQGAP2 IRAK3 IRX1 IRX3 ISLR ISX ITGA1 ITGA10 ITGA11 ITGA2 ITGA4 ITGA5 ITGAV ITGB3 ITGB4 ITGB5 ITGB6 ITGB7 ITIH3 ITIH5 ITM2C ITPKB ITPR1 ITPR2 ITPRIP JADE1 JAG1 JCAD JPH2 KANK1 KANK2 KANK4 KCND2 KCNJ15 KCNJ16 KCNJ8 KCNK5 KCNMB2 KCNS3 KCNT2 KCNV1 KDELR3 KDM6A KDR KIAA0408 KIAA1210 KIF13B KIF1C KIF25 KIRREL1 KIT KLF2 KLF9 KLHDC7A KLHL33 KLHL41 KLK14 KLK6 KRT15 KRT17 KRT18 KRT19 KRT222 KRT3 KRT4 KRT8 KRT80 LACTB2 LAD1 LAMA1 LAMA3 LAMA4 LAMA5 LAMB1 LAMB2 LAMC1 LAMC2 LAMP5 LAPTM5 LCAT LCTL LDLRAP1 LDOC1 LEF1 LEFTY2 LEMD1 LFNG LGALS1 LGALS2 LGR4 LGR5 LHFPL3 LIF LIFR LIMA1 LIMS1 LIX1 LLGL2 LMCD1 LMO3 LMO7 LMOD1 LMX1B LOX LOXL2 LOXL4 LPA LPAR1 LRATD2 LRGUK LRIG1 LRIG3 LRIT2 LRP10 LRP2 LRRC17 LRRC61 LRRN3 LRRTM1 LRRTM2 LRRTM4 LSR LTBP1 LTBP2 LXN LY75 LYN MAF MAGT1 MAL MAN1A1 MANBA MAP3K20 MAP3K7CL MAP7D2 MAP7D3 MAST4 MATN2 MBD4 MBD6 MBNL1 MCC MCF2 MCTP2 MDFI MDFIC MECOM MEGF10 MEGF6 MEI4 MEIOC MERTK MEST METTL24 MFAP2 MFAP4 MFAP5 MFGE8 MGAM MGP MGST1 MGST2 MICA MICAL2 MID1 MIMS2 MITF MMP13 MMP14 MMP19 MMP2 MMP28 MMP9 MMRN2 MORC4 MOV10 MOXD1 MPZL3 MR1 MS4A7 MSC MSRB3 MSX2 MUC19 MX1 MX2 MXD4 MXRA5 MYB MYBPC2 MYH11 MYH14 MYH9 MYL12A MYL4 MYL7 MYL9 MYLIP MYO10 MYO15A MYO16 MYO1D MYO1E MYO5B MYO5C MYOF MYOM2 MYOZ2 MYRF MYRIP NAALADL2 NAT1 NAT16 NAT2 NCF2 NCKAP5 NCOR2 NDE1 NECAP2 NECTIN2 NEDD1 NEDD4 NEDD9 NEK6 NELL1 NELL2 NEUROG2 NEXN NFATC1 NFATC2 NFATC3 NFATC4 NFE2L2 NFIA NFIX NFKB2 NGEF NGF NHERF1 NHLH2 NHLRC1 NID1 NID2 NIPAL1 NKAIN2 NKAIN3 NKX3-2 NKX6-1 NLRP1 NMBR NNAT NNMT NOD1 NOS1 NOTCH1 NOTCH2 NOTCH3 NOX4 NPAS2 NPAS4 NPNT NPPB NPR1 NPY4R NPY5R NR3C2 NRGN NRN1 NRP2 NRTN NTF3 NTN1 NUAK1 NUAK2 NUPR1 NWD2 NXF3 NXPH1 NXPH2 OCLN ODAM OGN OLFM3 OLFML1 OLFML2A OLFML3 OPRK1 OR51E1 OR51E2 ORAI3 OSBPL3 OSMR OSR1 OTOGL OTOR OTUD7B OXTR P2RY14 P3H1 P3H2 P4HA1 P4HA3 P4HB PABPC1L2A PABPC4L PABPC5 PACSIN3 PADI1 PADI2 PALMD PAMR1 PAPPA PAPSS2 PARD3B PARP14 PAWR PAX7 PAX8 PBXIP1 PCDH11Y PCDHA13 PCDHA3 PCDHA6 PCDHB7 PCDHGA10 PCDHGA3 PCDHGC5 PCP4L1 PCSK5 PDCD4 PDE5A PDE6A PDGFB PDGFC PDGFD PDGFRA PDGFRB PDGFRL PDLIM1 PDLIM3 PDLIM5 PDPN PDZRN3 PDZRN4 PELI1 PENK PEX5L PGAP1 PGCKA1 PGM5 PGRMC2 PHACTR2 PHETA2 PHF21B PHLDB2 PHYHD1 PI15 PIK3IP1 PITX1 PITX2 PKD1L1 PKD2 PKDCC PKP2 PLAAT4 PLAG1 PLAGL1 PLAT PLAUR PLCE1 PLCH2 PLD1 PLD6 PLEK2 PLEKHA2 PLEKHA4 PLEKHG3 PLEKHH2 PLIN4 PLN PLOD1 PLOD2 PLPP3 PLPPR1 PLS3 PLSCR4 PLXDC2 PLXNB2 PLXND1 PMEL PNRC1 POFUT1 PON2 POPDC1 POSTN POU3F1 POU3F4 POU4F1 PPEF1 PPFIBP2 PPIC PPM1D PPP1R13L PPP1R3B PRAG1 PRDM16 PRDM8 PREX2 PRG4 PRICKLE1 PRICKLE3 PRIMA1 PRKAR2B PRKD3 PRLR PROCR PROM1 PROSER2 PRR15 PRR27 PRRT4 PRSS23 PRSS35 PRSS56 PSORS1C1 PTBP1 PTCHD4 PTGFRN PTGIR PTGIS PTK7 PTPN13 PTPN14 PTPRB PTPRE PTPRK PTPRQ PWWP3B PXDC1 PYGL PYGM R3HDML RAB13 RAB17 RAB25 RAB32 RAB34 RAB38 RAB7B RALYL RAMP1 RANBP3L RAP2B RASGRP3 RASL11B RASSF10 RASSF3 RASSF9 RBFOX1 RBM47 RCAN1 REC8 RECK REEP3 REEP4 REG3A RELL1 REM2 RERG REST RFPL2 RFX6 RGL1 RGN RGS1 RGS10 RGS22 RGS5 RGS8 RHBDF2 RHOD RHOG RHOJ RIN3 RIPK4 RIT2 RMDN2 RNASE1 RND1 RNF128 RNF183 RNF43 ROCK1 ROR1 RPS6KA5 RRAS RRBP1 RREB1 RTKN RTP5 RXFP1 RYK S100A11 S100A16 S1PR3 S1PR5 SAMD9L SATB2 SBK2 SCAF11 SCGB3A2 SCGN SCNN1A SCRG1 SCTR SDC4 SEC24D SEL1L3 SELENBP1 SELENOP SELP SEMA3C SEMA3G SERPINA1 SERPINA4 SERPINA7 SERPINE1 SERPINH1 SERTAD2 SESN2 SFMBT2 SFRP1 SGCG SGMS2 SH2D7 SH3GL2 SH3RF2 SH3TC1 SHC1 SHD SHH SHISA3 SHISA6 SHROOM3 SHROOM4 SIPA1L1 SIPA1L2 SIRPB1 SIX5 SKAP1 SKOR1 SLC12A4 SLC12A8 SLC14A1 SLC15A2 SLC16A12 SLC17A6 SLC1A2 SLC1A3 SLC22A2 SLC22A3 SLC24A1 SLC24A3 SLC24A4 SLC25A35 SLC25A45 SLC26A8 SLC26A9 SLC28A3 SLC2A1 SLC2A10 SLC2A12 SLC2A13 SLC2A14 SLC2A5 SLC30A2 SLC30A8 SLC35D1 SLC35F2 SLC38A10 SLC39A4 SLC39A8 SLC40A1 SLC43A2 SLC44A2 SLC44A3 SLC45A3 SLC4A2 SLC4A4 SLC5A12 SLC66A3 SLC6A1 SLC6A4 SLC7A2 SLC7A7 SLCO2A1 SLFN12 SLIT1 SLIT3 SLITRK4 SLITRK5 SLN SMAD3 SMAD6 SMCO3 SMIM18 SMIM3 SMO SMPDL3A SNAI2 SNAP23 SNCG SNTB1 SNX33 SOD3 SOWAHB SOX14 SOX6 SOX9 SP100 SP110 SP140L SP8 SPARC SPART SPINK1 SPINK6 SPOCK3 SPON1 SPRR2F SPRY1 SPTBN5 SPTLC3 SPTSSB SRPX2 SSC5D SSPN SSTR1 ST18 ST6GALNAC1 STAC2 STAT6 STK17A STK17B STK26 STK3 STK38L STMN4 STON1 STRA6 STRC STX11 STXBP6 SUCNR1 SUGCT SULF1 SULF2 SULT1A1 SULT1B1 SULT1E1 SUMF1 SYNC SYNGR2 SYNJ2 SYNPO SYNPO2L SYNPR SYPL1 SYT4 SYT6 SYTL1 SYTL4 TACR3 TAFA1 TAFA3 TAGLN TAX1BP3 TBC1D8B TBL1X TBX18 TBX5 TC2N TCEAL6 TCF7L1 TCF7L2 TCIM TEAD2 TEAD3 TENM1 TENM3 TENT5B TESK2 TEX15 TFCP2L1 TFEB TFEC TFF3 TFPI2 TGFA TGFB1 TGFB2 TGFB3 TGFBI TGFBR2 TGFBR3 TGIF1 TGIF2 TGM2 TH THBS1 THEM5 THPO THRB TIE1 TIMP1 TIMP3 TIMP4 TINAGL1 TLCD1 TLCD2 TLE2 TLL1 TLN1 TLR1 TLR4 TM4SF1 TMC4 TMEFF2 TMEM109 TMEM123 TMEM132B TMEM176A TMEM217 TMEM26 TMEM263 TMEM37 TMEM39A TMEM40 TMEM47 TMEM51 TMEM63A TMEM72 TMEM87B TMEM92 TMEM98 TMSB15A TMT1A TMTC1 TNC TNFAIP3 TNFAIP8 TNFRSF10D TNFRSF11B TNFRSF12A TNFRSF19 TNFRSF9 TNFSF10 TNFSF4 TNNC1 TNNI3 TNNT1 TNS2 TNS3 TOM1L1 TOX TP53 TP53INP1 TPCN1 TPM1 TPM2 TRABD2B TRADD TRAF3IP2 TRAM1 TRAM2 TRH TRIM22 TRIM38 TRIM56 TRIM6 TRIM71 TRIP10 TRIP6 TRMT9B TRPV2 TSKU TSPAN2 TSPEAR TST TSTD1 TTC6 TTC9B TTR TTYH2 TULP1 TWIST1 TXK TXNDC5 TXNIP TXNRD2 TYRP1 TYW3 UACA UBA7 UGT2A3 UNC5B UNC5CL UNC93B1 UNCX UPB1 UTS2 VAMP8 VANGL1 VASN VAV3 VCAM1 VCAN VCL VEPH1 VGF VGLL3 VILL VIM VIP VIPR1 VIT VRK2 VSIG1 VSIR VSTM2B VSTM4 VSX2 VTCN1 VWDE WDR17 WIPF3 WLS WNT2 WNT2B WNT5A WNT6 WT1 WWTR1 XYLT2 YAP1 YBX3 YPEL2 ZBTB18 ZBTB7B ZC3H12A ZCCHC24 ZFP36L1 ZFPM2 ZG16B ZHX2 ZIC1 ZIC3 ZIC4 ZNF185 ZNF217 ZNF300 ZNF439 ZNF467 ZNF483 ZNF503 ZNF560 ZNF587B ZNF726 ZNF850 ZNF888

Column: 41467_2021_22627_MOESM6_ESM.xlsx-Fig_6a-Ensembl_gene_id; 41467_2021_22627_MOESM6_ESM.xlsx-Supplementary_Fig_10b-Ensembl_gene_id
Genes (1553): A1CF A2M AADAC AAMDC ABCA8 ABCC3 ABHD15 ABHD4 ABO ACAA2 ACAN ACKR2 ACKR3 ACOT4 ACOX2 ACP5 ACSF2 ACSM1 ACSM3 ACTA2 ACTG2 ACTN1 ADAM12 ADAM28 ADAM9 ADAMTS1 ADAMTS12 ADAMTS15 ADAMTS16 ADAMTS6 ADAMTS9 ADAMTSL3 ADAMTSL4 ADARB2 ADGRA2 ADGRF5 ADGRG6 ADH1B ADH6 ADM AFAP1L1 AFF1 AGPAT2 AGT AGTRAP AHI1 AHNAK AIF1L AIRE AJAP1 AJUBA AKR1B10 ALDH1A1 ALDH3B1 ALDOC ALG10B ALKAL1 ALOX15 ALOX5AP ALPK1 ALPK2 AMHR2 AMMECR1 AMOT AMTN ANG ANGPTL2 ANGPTL4 ANK1 ANKRD1 ANKRD22 ANKRD30B ANKRD33B ANO1 ANO6 ANTXR1 ANTXR2 ANXA1 ANXA11 ANXA13 ANXA3 ANXA4 ANXA5 ANXA8 AOAH AP1S3 AP3B1 APELA APOBEC2 APOBEC3B APOBEC3C APOC1 APOL1 APOL4 AQP10 ARAP2 ARAP3 ARHGAP28 ARHGAP31 ARHGAP42 ARHGAP8 ARHGDIB ARHGEF26 ARID5B ARSJ ARSL ART3 ARX ASB12 ASIC4 ASPG ATG9B ATP10A ATP10D ATP6V0D2 ATP8B1 AVPR1A AXL B3GALNT1 B3GALT5 B3GNT8 B4GALT1 BAALC BAAT BACE2 BAG3 BAIAP2L1 BAMBI BANK1 BARD1 BATF3 BBC3 BBX BCL11A BCL2A1 BCL2L12 BCL2L15 BDH2 BDKRB2 BEST3 BFSP1 BGN BHLHE22 BICC1 BMF BMP1 BMP2 BMP4 BNC1 BNC2 BOC BRINP3 BST2 BTBD19 BTG2 BTN2A2 BTNL9 BUB1 C16orf89 C19orf18 C1QTNF3 C1QTNF4 C1S C1orf198 C1orf232 C1orf54 C22orf42 C2orf66 C3 C3AR1 C3orf52 C3orf70 C5orf46 C6orf132 C7 C8B CA10 CABP1 CACHD1 CACNA1S CACNG3 CADPS2 CALB1 CALD1 CALHM5 CALR CALU CAPN6 CARD11 CARTPT CASP10 CASP6 CASP7 CASP8 CAVIN1 CBLN2 CCBE1 CCDC102A CCDC121 CCDC141 CCDC73 CCDC8 CCDC80 CCDC88B CCDC9B CCIN CCL2 CCN1 CCN2 CCN3 CCN4 CCND1 CCND2 CCNJL CCR1 CD164 CD226 CD248 CD37 CD82 CD8A CD8B CD9 CDC14A CDC42EP1 CDH1 CDH11 CDH17 CDH18 CDH8 CDH9 CDHR1 CDK14 CDK2 CDK6 CDKN1A CDKN2A CDKN2B CEBPB CEBPD CELF2 CELSR1 CEMIP CEMIP2 CFAP251 CFAP300 CFAP44 CFH CFI CFTR CGNL1 CH25H CHCHD2 CHEK2 CHMP4C CHRD CHRNA1 CHST14 CHST3 CHST9 CILP CITED1 CLCNKA CLEC2L CLMP CMKLR2 CMTM7 CNGA1 CNKSR3 CNN1 CNN3 CNTN4 CNTN5 CNTNAP4 COL11A1 COL12A1 COL14A1 COL15A1 COL16A1 COL17A1 COL18A1 COL1A2 COL21A1 COL27A1 COL3A1 COL4A1 COL4A2 COL4A3 COL4A4 COL4A5 COL4A6 COL5A1 COL5A2 COL5A3 COL6A2 COL6A3 COL6A5 COL6A6 COL8A2 COL9A3 COLEC12 COLGALT2 COMT COPZ2 CPA4 CPB1 CPM CPNE6 CPNE8 CPS1 CRABP1 CRB3 CRIM1 CRISPLD1 CRISPLD2 CRLF1 CROT CRYAB CRYBG3 CRYZ CSF1 CSGALNACT1 CSMD3 CSPG4 CSRP1 CTDSP1 CTDSP2 CTF1 CTNNAL1 CTSC CTSF CTSH CTSS CTSV CUBN CX3CL1 CXCL12 CYBRD1 CYP1B1 CYP26B1 CYP2J2 CYP39A1 CYP4A11 CYYR1 DAAM2 DAB2 DAP DAPP1 DBH DCBLD1 DDIT4 DDR2 DDX60 DENND2B DES DGKB DHRS3 DIAPH3 DIO3 DIPK2A DKK2 DLL1 DLX5 DMD DMKN DMRT3 DMRTA1 DNAJA4 DNASE2 DOCK1 DOCK5 DOCK8 DPP10 DPP4 DRAM1 DSC2 DSC3 DSE DSG2 DSP DUSP4 DYDC2 DYNLT5 E2F7 ECE1 EDAR EDN1 EDN2 EDNRA EEF1AKMT3 EFEMP1 EFEMP2 EFHB EFNA4 EFNB1 EGF EGFL6 EHD2 EIF4E1B ELF1 ELF3 ELF4 ELK3 ELOVL1 EMP3 EN1 ENAM ENC1 ENPP1 EPAS1 EPB41L2 EPHA2 EPHA5 EPHB4 EPHX1 EPS8 EPSTI1 ERBB2 ERG ERICH5 ERLN ERMP1 ERP27 ESRRB ETS1 EVA1B EVX1 EVX2 EXPH5 EXT1 EYA4 F2RL2 F3 FABP6 FAM110C FAM110D FAM111A FAM114A1 FAM133A FAM181B FAM81A FAM9A FAS FAT1 FAXDC2 FBLN2 FBN1 FBN2 FBXL7 FBXL8 FBXO32 FBXO4 FCGRT FCRL4 FEV FFAR4 FGA FGB FGF17 FGF5 FGFR2 FGFR4 FGFRL1 FGG FGL1 FGL2 FHIP1A FHL2 FHOD1 FILIP1L FKBP10 FKBP14 FLI1 FLNA FLNB FLNC FLT1 FLVCR2 FMNL3 FMO4 FMOD FN1 FNDC1 FNDC3B FNDC7 FOLR1 FOSB FOXA1 FOXA2 FOXA3 FOXC1 FOXC2 FOXF1 FOXF2 FOXG1 FOXI3 FOXO1 FOXP2 FOXP4 FOXQ1 FOXS1 FRAS1 FREM2 FREM3 FRK FRMD6 FRMPD3 FRRS1 FRZB FSIP1 FST FSTL1 FSTL3 FSTL5 FTL FURIN FUT9 FYCO1 FZD1 FZD2 FZD6 FZD7 FZD8 GABRA2 GABRA4 GABRR1 GADD45B GALM GALNT10 GALNT12 GALNT18 GALNT2 GALNT5 GALNT6 GAS7 GASK1B GATA2 GATA6 GBP1 GBP2 GBP3 GBX2 GC GCG GCNT1 GCSAM GDF10 GDF15 GDF3 GDF5 GDF6 GDF7 GFRA3 GGT1 GGT5 GGTLC1 GGTLC2 GHR GHRL GJA1 GJA3 GJA4 GJA5 GJB2 GJB3 GLB1L3 GLDN GLI1 GLI2 GLI3 GLIPR1 GLIPR2 GLIS3 GLP2R GLRA2 GMNC GNG13 GOLIM4 GPC4 GPM6A GPNMB GPR139 GPR151 GPR37 GPRC5A GPRC5C GPSM3 GPX8 GRAMD1C GRAMD2B GRB7 GREM1 GRIA2 GRIA4 GRIK1 GRIN2A GRIN2B GRIP2 GRM3 GRN GULP1 GXYLT1 GXYLT2 H2BC6 H6PD HAPLN1 HAPLN2 HAPLN3 HAS1 HAVCR1 HAVCR2 HBD HCRTR2 HEG1 HEPACAM2 HEPH HES1 HEXB HEXIM1 HEYL HFM1 HK2 HKDC1 HLA-DRA HLA-E HMGA2 HNF1B HNF4A HOXB1 HOXB5 HOXB6 HOXB8 HOXC5 HOXC6 HOXC8 HOXD1 HOXD3 HOXD4 HP HRCT1 HS3ST3A1 HS3ST4 HSD17B2 HSPA2 HSPB1 HSPB7 HSPB8 HSPG2 HTRA1 HYKK IER5 IFI35 IFITM1 IFITM2 IFITM3 IGF2 IGF2BP3 IGF2R IGFBP2 IGFBP3 IGFBP4 IGFBP7 IGFL2 IKBIP IKZF1 IL17RA IL18 IL18R1 IL1R1 IL20RA IL2RB IL31RA IL33 IL4R IL7R IMPA2 INHBA INKA2 INPP5D INS IQGAP1 IQGAP2 IRAK3 IRX1 IRX3 ISLR ISX ITGA1 ITGA10 ITGA11 ITGA2 ITGA4 ITGA5 ITGAV ITGB3 ITGB4 ITGB5 ITGB6 ITGB7 ITIH3 ITIH5 ITM2C ITPKB ITPR1 ITPR2 ITPRIP JADE1 JAG1 JCAD JPH2 KANK1 KANK2 KANK4 KCND2 KCNJ15 KCNJ16 KCNJ8 KCNK5 KCNMB2 KCNS3 KCNT2 KCNV1 KDELR3 KDM6A KDR KIAA0408 KIAA1210 KIF13B KIF1C KIF25 KIRREL1 KIT KLF2 KLF9 KLHDC7A KLHL33 KLHL41 KLK14 KLK6 KRT15 KRT17 KRT18 KRT19 KRT222 KRT3 KRT4 KRT8 KRT80 LACTB2 LAD1 LAMA1 LAMA3 LAMA4 LAMA5 LAMB1 LAMB2 LAMC1 LAMC2 LAMP5 LAPTM5 LCAT LCTL LDLRAP1 LDOC1 LEF1 LEFTY2 LEMD1 LFNG LGALS1 LGALS2 LGR4 LGR5 LHFPL3 LIF LIFR LIMA1 LIMS1 LIX1 LLGL2 LMCD1 LMO3 LMO7 LMOD1 LMX1B LOC128125822 LOX LOXL2 LOXL4 LPA LPAR1 LRATD2 LRGUK LRIG1 LRIG3 LRIT2 LRP10 LRP2 LRRC17 LRRC61 LRRN3 LRRTM1 LRRTM2 LRRTM4 LSR LTBP1 LTBP2 LXN LY75 LYN MAF MAGT1 MAL MAN1A1 MANBA MAP3K20 MAP3K7CL MAP7D2 MAP7D3 MAST4 MATN2 MBD4 MBD6 MBNL1 MCC MCF2 MCTP2 MDFI MDFIC MECOM MEGF10 MEGF6 MEI4 MEIOC MERTK MEST METTL24 MFAP2 MFAP4 MFAP5 MFGE8 MGAM MGP MGST1 MGST2 MICA MICAL2 MID1 MIMS2 MITF MMP13 MMP14 MMP19 MMP2 MMP28 MMP9 MMRN2 MORC4 MOV10 MOXD1 MPZL3 MR1 MRC2 MS4A7 MSC MSRB3 MSX2 MUC19 MX1 MX2 MXD4 MXRA5 MYB MYBPC2 MYH11 MYH14 MYH9 MYL12A MYL4 MYL7 MYL9 MYLIP MYO10 MYO15A MYO16 MYO1D MYO1E MYO5B MYO5C MYOF MYOM2 MYOZ2 MYRF MYRIP NAALADL2 NAT1 NAT16 NAT2 NCF2 NCKAP5 NDE1 NECAP2 NECTIN2 NEDD1 NEDD4 NEDD9 NEK6 NELL1 NELL2 NEUROG2 NEXN NFATC1 NFATC2 NFATC3 NFATC4 NFE2L2 NFIA NFIX NFKB2 NGEF NGF NHERF1 NHLH2 NHLRC1 NID1 NID2 NIPAL1 NKAIN2 NKX3-2 NKX6-1 NLRP1 NMBR NNAT NNMT NOD1 NOS1 NOTCH1 NOTCH2 NOTCH3 NOX4 NPAS2 NPAS4 NPNT NPPB NPR1 NPY4R NPY5R NR3C2 NRGN NRN1 NRP2 NRTN NTF3 NTN1 NUAK1 NUAK2 NUPR1 NWD2 NXF3 NXPH1 NXPH2 OCLN ODAM OGN OLFM3 OLFML1 OLFML2A OLFML3 OPRK1 OR51E1 OR51E2 ORAI3 OSBPL3 OSMR OSR1 OTOGL OTOR OTUD7B OXTR P2RY14 P3H1 P3H2 P4HA1 P4HA3 P4HB PABPC1L2A PABPC4L PABPC5 PACSIN3 PADI1 PADI2 PALMD PAMR1 PAPPA PAPSS2 PARD3B PARP14 PAWR PAX7 PAX8 PBXIP1 PCDH11Y PCDHA13 PCDHA3 PCDHA6 PCDHB7 PCDHGA10 PCDHGA3 PCDHGC5 PCP4L1 PCSK5 PDCD4 PDE4C PDE5A PDE6A PDGFB PDGFC PDGFD PDGFRA PDGFRB PDGFRL PDLIM1 PDLIM3 PDLIM5 PDPN PDZRN3 PDZRN4 PELI1 PENK PERCC1 PEX5L PGAP1 PGCKA1 PGM5 PGRMC2 PHACTR2 PHETA2 PHF21B PHLDB2 PHYHD1 PI15 PIK3IP1 PITX1 PITX2 PKD1L1 PKD2 PKDCC PKP2 PLAAT4 PLAG1 PLAGL1 PLAT PLAUR PLCE1 PLCH2 PLD1 PLD6 PLEK2 PLEKHA2 PLEKHA4 PLEKHG3 PLEKHH2 PLIN4 PLN PLOD1 PLOD2 PLPP3 PLPPR1 PLS3 PLSCR4 PLXDC2 PLXNB2 PLXND1 PMEL PNRC1 POFUT1 PON2 POPDC1 POSTN POU3F1 POU3F4 POU4F1 PPEF1 PPFIBP2 PPIC PPM1D PPP1R13L PPP1R3B PRAG1 PRDM16 PRDM8 PREX2 PRG4 PRICKLE1 PRICKLE3 PRIMA1 PRKAR2B PRKD3 PRLR PROCR PROM1 PROSER2 PRR15 PRR27 PRRT4 PRSS23 PRSS35 PRSS56 PSORS1C1 PTBP1 PTCHD4 PTGFRN PTGIR PTGIS PTK7 PTPN13 PTPN14 PTPRB PTPRE PTPRK PTPRQ PWWP3B PXDC1 PYGL PYGM R3HDML RAB13 RAB17 RAB25 RAB32 RAB34 RAB38 RAB7B RALYL RAMP1 RANBP3L RAP2B RASGRP3 RASL11B RASSF10 RASSF3 RASSF9 RBFOX1 RBM47 RCAN1 REC8 RECK REEP3 REEP4 REG3A RELL1 REM2 RERG REST RFPL2 RFX6 RGL1 RGN RGS1 RGS10 RGS22 RGS5 RGS8 RHBDF2 RHOD RHOG RHOJ RIN3 RIPK4 RIT2 RMDN2 RNASE1 RND1 RNF128 RNF183 RNF43 ROCK1 ROR1 RPS6KA5 RRAS RRBP1 RREB1 RTKN RTP5 RXFP1 RYK S100A11 S100A16 S1PR3 S1PR5 SAMD9L SATB2 SBK2 SCAF11 SCGB3A2 SCGN SCNN1A SCRG1 SCTR SDC4 SEC24D SEL1L3 SELENBP1 SELENOP SELP SEMA3C SEMA3G SEPTIN10 SERPINA1 SERPINA4 SERPINA7 SERPINE1 SERPINH1 SERTAD2 SESN2 SFMBT2 SFRP1 SGCG SGMS2 SH2D7 SH3GL2 SH3RF2 SH3TC1 SHC1 SHD SHH SHISA3 SHISA6 SHROOM3 SHROOM4 SIPA1L1 SIPA1L2 SIRPB1 SIX5 SKAP1 SKOR1 SLC12A4 SLC12A8 SLC14A1 SLC15A2 SLC16A12 SLC17A6 SLC1A2 SLC1A3 SLC22A2 SLC22A3 SLC24A1 SLC24A3 SLC24A4 SLC25A35 SLC25A45 SLC26A8 SLC26A9 SLC28A3 SLC2A1 SLC2A10 SLC2A12 SLC2A13 SLC2A14 SLC2A5 SLC30A2 SLC30A8 SLC35D1 SLC35F2 SLC38A10 SLC39A4 SLC39A8 SLC40A1 SLC43A2 SLC44A2 SLC44A3 SLC45A3 SLC4A2 SLC4A4 SLC5A12 SLC66A3 SLC6A1 SLC6A4 SLC7A2 SLC7A7 SLCO2A1 SLFN12 SLIT1 SLIT3 SLITRK4 SLITRK5 SLN SMAD3 SMAD6 SMCO3 SMIM18 SMIM3 SMO SMPDL3A SNAI2 SNAP23 SNCG SNTB1 SNX33 SOD3 SOWAHB SOX14 SOX6 SOX9 SP100 SP110 SP140L SP8 SPARC SPART SPINK1 SPINK6 SPOCK3 SPON1 SPRR2F SPRY1 SPTBN5 SPTLC3 SPTSSB SRPX2 SSC5D SSPN SSTR1 ST18 ST6GALNAC1 STAC2 STAT6 STK17A STK17B STK26 STK3 STK38L STMN4 STON1 STRA6 STRC STX11 STXBP6 SUCNR1 SUGCT SULF1 SULF2 SULT1A1 SULT1B1 SULT1E1 SUMF1 SYNC SYNGR2 SYNJ2 SYNPO SYNPO2L SYNPR SYPL1 SYT4 SYT6 SYTL1 SYTL4 TACR3 TAFA1 TAFA3 TAGLN TAX1BP3 TBC1D8B TBL1X TBX18 TBX5 TC2N TCF7L1 TCF7L2 TCIM TEAD2 TEAD3 TENM1 TENM3 TENT5B TESK2 TEX15 TFCP2L1 TFEB TFEC TFF3 TFPI2 TGFA TGFB1 TGFB2 TGFB3 TGFBI TGFBR2 TGFBR3 TGIF1 TGIF2 TGM2 TH THBS1 THEM5 THPO THRB TIE1 TIMP1 TIMP3 TIMP4 TINAGL1 TLCD1 TLCD2 TLE2 TLL1 TLN1 TLR1 TLR4 TM4SF1 TMC4 TMEFF2 TMEM109 TMEM123 TMEM132B TMEM176A TMEM217 TMEM26 TMEM263 TMEM37 TMEM39A TMEM40 TMEM47 TMEM51 TMEM63A TMEM72 TMEM87B TMEM92 TMEM98 TMSB15A TMT1A TMTC1 TNC TNFAIP3 TNFAIP8 TNFRSF10D TNFRSF11B TNFRSF12A TNFRSF19 TNFRSF9 TNFSF10 TNFSF4 TNNC1 TNNI3 TNNT1 TNS2 TNS3 TOM1L1 TOX TP53 TP53INP1 TPCN1 TPM1 TPM2 TRABD2B TRADD TRAF3IP2 TRAM1 TRAM2 TRH TRIM22 TRIM38 TRIM56 TRIM6 TRIM71 TRIP10 TRIP6 TRMT9B TRPV2 TSKU TSPAN2 TSPEAR TST TSTD1 TTC6 TTC9B TTR TTYH2 TULP1 TWIST1 TXK TXNDC5 TXNIP TXNRD2 TYRP1 TYW3 UACA UBA7 UGT2A3 UNC5B UNC5CL UNC93B1 UNCX UPB1 UTS2 VAMP8 VANGL1 VASN VAV3 VCAM1 VCAN VCL VEPH1 VGF VGLL3 VILL VIM VIP VIPR1 VIT VRK2 VSIG1 VSIR VSTM2B VSTM4 VSX2 VTCN1 VWDE WDR17 WIPF3 WLS WNT2 WNT2B WNT5A WNT6 WT1 WWTR1 XYLT2 YAP1 YBX3 YPEL2 ZBTB18 ZBTB7B ZC3H12A ZCCHC24 ZFP36L1 ZFPM2 ZG16B ZHX2 ZIC1 ZIC3 ZIC4 ZNF185 ZNF217 ZNF300 ZNF439 ZNF467 ZNF483 ZNF503 ZNF560 ZNF587B ZNF726 ZNF850 ZNF888
